Paper: PMC11164631
Gene lists read by software from the paper's tables and supplementary files (Rummagene). Names were converted to human gene symbols, whatever the organism studied; row order is not kept.

Column: v319.xml-Table_1-Target
Genes (6): CD4, TRPV1, CD274, EGFR, GPC3, FGFR1
